Paper: PMC10207322 (part 2 of 4)
Gene lists read by software from the paper's tables and supplementary files (Rummagene). Names were converted to human gene symbols, whatever the organism studied; row order is not kept.

Column: Table_1.xlsx-Table_S1-Unnamed_28
Caption: Click here for additional data file
Genes (82): PTPRCAP, RNF213, LILRB5, RPL22, HLA-DOA, RAB2B, TSPAN7, TRAK1, CHST15, NCF4, P2RY13, IGH, TYROBP, CCL4, CKS1B, TCF7, KLHL7, TFEC, ADAR, PRF1, ALOX15, TLR2, GZMK, FCRL2, PSAP, TMPRSS3, CKLF, IFIT3, ADCY4, B3GAT1, PLEK, TBX21, SPOCK2, ELANE, CYTH4, FGF9, IFI44L, IFNG, SHANK3, RAC2, IL23R, IL24, BMP8A, F11R, BMPR2, HPCAL1, SELL, DOCK2, DIO2, ACP5, IL18RAP, ITGB4, LCK, WNT2B, SPCS3, RNASE6, BCCIP, NPL, ITK, B2M, NCOR2, ABTB1, PVRIG, IFI16, ABHD3, RTP4, PABPC1, LEF1, TOP6BL, FOS, TRIB2, BCL11B, EGR2, RAD54B, FPR2, PAK5, LEFTY1, P2RX5, LAT, SSU72, CD86, TNFRSF18

Column: Table_1.xlsx-Table_S1-Unnamed_29
Caption: Click here for additional data file
Genes (82): CD1D, GZMA, CXCL11, SLAMF1, TNFRSF17, RPL23, PNOC, SKAP1, DPYD, IFIT5, CLCN6, RAC3, DEFB103B, IL1B, KDM4C, PBXIP1, ST6GALNAC4, AIF1, CD19, BMP8B, BMP2K, CCL4L1, TPR, LCK, GPR17, CIITA, EMILIN1, BRD8, ATF4, IFIT3, RIPOR2, IL27RA, SLAMF8, C1orf54, PTPRCAP, INPP5D, JUN, XAF1, IL25, UBD, LTC4S, PADI2, GBP4, PYCARD, PLCB2, PLA2G2D, HLA-DOB, DPEP2, BCL11B, IL2RG, ITGB2, WNT5B, RETNLB, PLA2G7, FCRL2, DGKA, LAPTM5, MAPKAPK5, LAT, ACVRL1, ASPM, SPEG, ADAM9, KLRB1, CCL8, RHOA, PLG, BCL2A1, FZR1, DOCK8, CD180, SHE, SLAMF9, LEFTY2, SIGLEC9, C1QA, TST, OSBPL1A, DEPDC1, PAX5, JAM2, NAA16

Column: Table_1.xlsx-Table_S1-Unnamed_30
Caption: Click here for additional data file
Genes (83): YBX2, MARCO, IL26, EVC, PHC2, TNFAIP6, NMI, TBC1D10C, AOAH, IFITM1, CD37, KRT80, DEPDC1B, CLEC4C, TPP1, RPL23A, RPL35, PTPRCAP, IL4R, C5AR1, TNFRSF17, IGSF6, ITGB2, ADGRE2, DUSP2, APOBEC3A, CCL4L2, IFNLR1, DSP, CDC42, ACVR2B, MDH1, FBXO5, SIRPA, HLA-DRA, PNOC, TEK, PLAC8, NCR3, NODAL, TNFRSF4, CD300LB, DEFA4, RHOG, IL7R, RGS8, GPR171, SYNGR2, C3AR1, CD6, SDCBP, DPEP2, CLEC4A, CCL17, IL13RA2, PVRIG, PIK3R5, ATP8B4, APLNR, MMP12, APOBEC3G, SP140, PDCD1, DEFA3, MMP25, TMED8, PAK1, IFI44, IL15, GPR32, CD68, CTSW, BLK, SORL1, CAV1, BTC, DLL4, CLIC2, CARD11, HLA-DPA1, CD74, LCK, ELMOD3

Column: Table_1.xlsx-Table_S1-Unnamed_31
Caption: Click here for additional data file
Genes (78): TMSB4X, HSPG2, CD19, FCER1G, SPIB, C5AR1, RPL31, RPL24, TLR7, CHST12, C1QA, IRAG2, BCL11B, AQP9, CCL5, CLEC1A, GPR33, ATAD2, MYDGF, IGSF6, CNTNAP1, CKAP2, EVI2A, RNASE2, POU2F2, MAP2K1, LGALS2, GNG11, PVRIG, CRTAM, SNRPC, CD4, CD2, JCHAIN, IL27, IRF7, IL2RB, BDH1, CXCR6, IRF8, DEFA1, IL2RA, SOCS3, IFITM1, PHF21A, CDHR1, BCL10, SERPINA1, ITK, FCER1A, IL18RAP, CCR5, LCORL, TGFB1, CD300LF, PIK3CG, TBXAS1, ZNF532, DLGAP5, FN1, TIE1, C5AR2, HSPA1L, MX1, CTSC, PPP3CA, TREML4, HCK, PBXIP1, HLA-DPB1, ATP6V0B, IDO1, CD209, P2RX5, IL7R, NKG7, TM4SF18, TPM3

Column: Table_1.xlsx-Table_S1-Unnamed_32
Caption: Click here for additional data file
Genes (80): BST2, SPOCK2, TREML1, MAP2K2, CALCR, PDCD1LG2, PPP3CB, STAT1, IRF9, MSRB1, KIR2DS4, FMNL1, CD38, UBASH3A, TGFB2, INHBA, CCR2, IL18R1, CXCR3, PARVG, PTGDR2, EVI2B, IFNL2, HLA-DQA1, FLT3LG, C3AR1, TNFSF13B, CXCR5, CXCL10, RGS1, TRIM56, RIPOR2, CD3G, DONSON, COPS6, MALT1, ISG15, GASK1B, TLR10, RACGAP1, CD244, CLEC2D, FCGR1A, CYRIA, SLC7A7, RPS24, IL2RB, CD247, FNDC1, PVRIG, LST1, CD300A, IRAG2, ACOT8, C3, LDB2, IFI6, FLVCR2, KLRD1, S1PR4, GPR65, SNPH, ARHGAP1, CD1C, ZFP36L2, LAIR2, MYL6B, GNG11, VEPH1, MAP4K1, IFITM3, RPL27, LEF1, CCR7, CCL7, PTGER2, FURIN, PLXNC1, TMSB10, PLK4

Column: Table_1.xlsx-Table_S1-Unnamed_33
Caption: Click here for additional data file
Genes (74): TTC38, FLI1, TFEB, SLFN5, TGFBI, CD96, CALHM6, CHUK, TGFB3, GPSM2, CCL8, LTB, RGS16, MAP4K1, IL2RG, MRPL27, RAET1E, CREB3L4, IRF1, CLIC2, IFNL3, SNX22, HLA-DQA2, MEF2C, FIS1, VPREB3, ITGB5, DCLRE1C, CDH5, PLA2G7, ISG20, PREX1, VWF, HLA-DQA1, CORO1C, DGKH, MAPK1, GLIS1, CXCL11, KLRG1, ISG15, TNFSF10, SIRPG, CCL3L3, GPR183, DEFA6, P2RX1, CNRIP1, KRT6A, BNIP3, C5, NCKAP1L, NUTF2, CD38, CALCRL, C5AR2, DGKA, NME8, FFAR2, NPIPB15, AIM2, BST2, TREM2, IL18R1, PPP3CC, CTLA4, RPL27A, GIMAP7, DTL, TRIM21, APOBEC3A, LY9, LTA, CD300A

Column: Table_1.xlsx-Table_S1-Unnamed_34
Caption: Click here for additional data file
Genes (70): E2F8, USP18, MNDA, ABCA8, PDK1, HHEX, IKBKB, DEFA5, ZFP36L2, IL7R, SIK1, CD8A, LSM4, CKLF, HLA-DQB1, ADGRE2, STAP1, TEAD2, ATP5F1B, GLIS2, FCMR, COTL1, CCL14, INPPL1, LAMP3, RALB, THEMIS2, ASAH1, NCF2, IGFBP5, CD69, MAPK3, TRAT1, CD160, RYR1, TNFRSF21, ZNF423, RPL28, FCER1A, CFAP90, IL31RA, PRAME, CSF3R, SMCO4, LTA, KRT6B, CMA1, SLCO3A1, LRIG1, RASSF2, SAMSN1, IL2RB, NCF4, SH2D1A, CD3G, ISG20, DONSON, PSME2, DST, CCDC88A, CCL4, CALCA, FCGR2A, FLI1, SERPINE1, IFNL1, IL2RG, CCL5, CXCL10, MICA

Column: Table_1.xlsx-Table_S1-Unnamed_35
Caption: Click here for additional data file
Genes (72): IFIT1, GBP1, CMA1, PLAC8, FYB1, TNF, CXCR2, SLCO3A1, IL2RA, RNF149, CRTC3, CD96, FAM162A, GNLY, VPREB3, KRT34, IRF8, ICOS, SELE, NFKBIE, LAP3, CD160, FCGR3B, TRIB2, RASGRP2, ITK, ATP5MG, DEFA4, TNFRSF1B, IL3, ECT2, ELK4, HDGFL2, TRIM45, ATP8B4, LYZ, IL3RA, CALCB, COX17, HMMR, TCL1A, BTK, GIMAP8, IKBKG, RPL29, PPP3R1, CD3E, IL7R, CXCL9, ATP6V0C, ADA2, GAGE2A, CCR1, CHST7, NCOR2, LTB, FCGR2B, ARHGDIA, MEOX1, TIMP2, BCL2A1, HLA-DRA, CD6, PLAAT4, TNFRSF10C, HCLS1, NPIPB15, DPEP2, PSME1, SMS, MYO1F, GPR176

Column: Table_1.xlsx-Table_S1-Unnamed_36
Caption: Click here for additional data file
Genes (71): NFKB1, TAP1, BIRC5, FYN, SLC15A3, CTSG, IL1A, RIPOR2, CRTAP, MX1, FPR2, LAG3, BTN1A1, LCK, SLC39A8, CD22, IL7R, SYNM, ITGB2, CAMP, GPR65, LTB4R, EZH2, SH2D1A, METTL21A, CD300A, IRF7, AIF1, DPP4, CD5, EXT2, TNFRSF13B, CCL19, OAS2, SELP, MS4A6A, BIRC3, HHEX, GPR68, TLR10, CD96, TNFAIP6, CCL4, BBC3, FPR3, HLA-DRB1, CD163, RPL3, PDGFD, CD8B, CD4, LRP1, SLC31A2, TNFRSF4, NCF4, UBASH3A, FGL2, VWF, S100A8, TCF4, CSF2, TPP1, JUP, KIRREL3, CCR10, IL31, EBNA1BP2, IL4R, LCN2, AFF3, PPP3R2

Column: Table_1.xlsx-Table_S1-Unnamed_37
Caption: Click here for additional data file
Genes (71): CD37, MPEG1, IGFBP2, TOGARAM2, KCNA3, RELA, CCR7, IL5RA, IL3, CLEC2D, ST8SIA1, IFI6, STAC, GIMAP6, ALOX5, LY86, GAB3, CX3CL1, GPNMB, CAT, LAMA3, CCR3, ARHGAP22, SERPING1, S100A9, IL32, RIPOR2, ARRB2, LCN1, CLDN5, SLC35D2, TBC1D1, LTB4R2, EGR1, CCL2, PSMB10, LCK, RUMY3, GZMK, ITGA9, CD48, CHI3L1, SLC19A1, VPREB3, AQP9, PTGER2, HLA-DRB3, IFNG, EAF2, KLRG1, CHP2, ADRB2, CSF1, ZBP1, HHIPL1, SAMSN1, CD53, EGR2, TNFAIP3, MX2, IL4R, CD80, RPL30, PSMB9, TRA, GZMM, VDAC1, KIF11, VCAN, LAX1, NFATC2IP

Column: Table_1.xlsx-Table_S1-Unnamed_38
Caption: Click here for additional data file
Genes (66): RPL32, NFKBIA, NPL, HK3, KCNE3, GIMAP2, CD68, PSMD14, DGKA, CD48, COLEC10, LAT, CCR4, CST3, SYPL1, KIR2DS1, TNFAIP2, HLA-DRB4, GPR18, CXCL1, APBA2, NFAT5, PARP14, PLAUR, CASP8, CTNNA1, OAS2, SH2D1A, AQP9, SLC25A37, LST1, CCK, EDNRB, ALOX5, TRAT1, MNDA, ERG, RPL31, TNFRSF1A, LCK, CD3E, HS3ST3A1, C1QA, CDA, FCRL2, FCGR2B, LAMC2, CTPS1, IL6R, SPOCK2, SKAP1, ADGRE1, CXCL9, FANCI, IL33, CD37, ZNF598, LYN, P2RX5, IRF8, GIMAP4, CD3G, LMNB1, TSLP, IL21R, SP140

Column: Table_1.xlsx-Table_S1-Unnamed_39
Caption: Click here for additional data file
Genes (65): MYCBP, SLIT2, IRGM, SYNGR2, CXCL10, SPOCK2, ADRB2, NPL, IL34, HSPB6, ADGRL4, CTNS, LTBP2, KIR2DS3, RTN3, CD7, CLIC2, CXCL9, LY86, SEMA4D, HLA-DRB5, C1QA, C1QB, TPP2, MERTK, MMP9, SRGN, BCL11B, TRAF1, OAS3, NFATC1, GZMK, BPI, RPL32, HHEX, CD3D, KLRK1, NFKBIB, PDCD1, CEACAM8, CCL20, LRRC17, MAD2L1, ZAP70, TNFAIP6, PHLDA1, HTRA3, CD3E, CCL1, CTSF, PLXNA1, IL7R, TBC1D1, LAT, STAT4, TRAT1, LST1, FBXO5, GIMAP4, BRAF, CCR5, GPR183, TMSB4Y, P2RY10, CHI3L1

Column: Table_1.xlsx-Table_S1-Unnamed_40
Caption: Click here for additional data file
Genes (66): CD3D, CCL11, OAZ1, JAK3, PECAM1, PIK3IP1, PTGER2, PTPRCAP, SMURF2, CD84, FASLG, HRH1, NKG7, SEM1, KYNU, OASL, HLA-E, IL4, MCM4, ADRB2, S100A9, CCR6, IL18RAP, ADGRF5, DOC2B, LTC4S, FGL2, IRF8, ANKH, TRAT1, RASL11B, SSH2, CD180, IFI30, FOXM1, LUM, CTSF, INHBA, RPL34, CD27, CXCL11, CSF2, MMP14, TMSB4X, KIR2DS4, MLLT3, LRRC25, PPP3CA, CD109, STAT2, NFATC2, CXCR5, PLAC8, RASSF4, GIMAP5, APOBEC3G, NFKBIE, C1R, ZAP70, ADGRE1, BCL11B, SYK, GPR18, CXCL3, HSPA6, PLXNA2

Column: Table_1.xlsx-Table_S1-Unnamed_41
Caption: Click here for additional data file
Genes (68): SWAP70, EGR2, BTG1, IL2RB, SELPLG, PVRIG, PARP12, EAF2, PLXNA3, CD81, UBASH3A, LILRB4, IL5, GIMAP6, NFATC3, CCL4, ISLR, STAT3, P2RX5, RPL35, SMPD3, ACP5, TREM1, SKAP1, TMPRSS13, CD27, ENC1, CYP27A1, PARP10, CCR7, ANKRD55, C1S, KIR2DS5, PTPRCAP, CD86, MSMB, IGSF6, CD37, CXCR2, LSM3, QPCT, MCM5, CD244, ITK, GYPB, PCSK5, HMGCL, CDO1, NEO1, GPR65, ISM2, TRAT1, AIF1, GNG11, CXCL12, S100A8, IL1B, GZMA, HCLS1, CD53, TRIO, ZFP36L2, CCL13, IL4R, GINS1, ADGRA2, HLA-F, ICA1

Column: Table_1.xlsx-Table_S1-Unnamed_42
Caption: Click here for additional data file
Genes (64): CCR8, MT-ND4, IFI30, IL6, LILRA2, TRIB2, SELL, CD86, LILRB2, AIM2, LAT, STAT5B, BIRC3, PARP12, GINS2, SIGLEC1, CHST15, TMEM9B, SH2D1A, DCK, DCD, SATB1, GIMAP7, SKAP1, CD69, CCL14, CCR5, NCR2, HLA-G, PLXNA4, CD3G, F3, ARHGAP25, CRTC2, C2, CD96, NFATC4, IL9R, OSM, STAP1, RGS13, CD247, MKI67, LST1, POU2AF1, CFD, USP47, RBBP4, EFNA5, CXCL13, ITGA11, IRF4, PLAC8, BCL11B, SUN2, ITGAM, CHI3L1, LY9, CCL18, ATXN2L, RPL35A, IRAG2, SP100, CD19

Column: Table_1.xlsx-Table_S1-Unnamed_43
Caption: Click here for additional data file
Genes (63): PLA1A, RPL36A, SOS1, CCR9, MMP1, S100A8, LCN6, POU2AF1, CMA1, SIRPG, LCK, ACKR1, LIME1, CTSL, PLXNB1, SERPINB6, ADAM28, IL2RG, APOBEC3A, GMFG, RGS13, GBP1, ACAP1, DCLRE1B, ITGB3, CD7, TCF7, IL6ST, B3GALNT1, SLC15A3, THBD, GMNN, TYROBP, SSPN, RHOF, IL2RB, TMEM37, PARP14, IRF8, IL7R, CXCL14, C1QTNF3, GFI1, ITGAX, LAT, APOBEC3G, NODAL, PPP1R18, C3, VIPR1, CHI3L1, LILRB1, STX7, SH2D1A, PMAIP1, CNPY4, CD37, CD2, HFE, ADRB2, CR2, SKAP1, C1orf54

Column: Table_1.xlsx-Table_S1-Unnamed_44
Caption: Click here for additional data file
Genes (65): HAL, CCR7, IL11RA, CLEC2D, CFP, RIPOR2, C9orf78, EVI2B, LCP2, LHFPL6, RASSF4, BRIP1, ATG4A, STRBP, PLA2G7, S100A12, ICOS, MYBL1, PLXNB2, SLAMF1, EVI2A, NCF2, TNFSF14, TRIB2, LCK, OGN, TPI1, TMEM273, PIK3IP1, BST1, FCN1, RUNX2, FCGR2C, MMP9, IL7, KLRG1, DHFR, PIK3R5, SOS2, RPL37, RGS1, PASK, BIRC3, TLR2, ITGB2, HJURP, ADGRE1, LAX1, MR1, CCL5, CD2, GPR171, CD6, KIF26B, CXCL16, C3AR1, CCL15, CD40, PARP9, TEAD4, CRTAM, BATF2, S100A10, LAPTM5, EPHB3

Column: Table_1.xlsx-Table_S1-Unnamed_45
Caption: Click here for additional data file
Genes (60): SLAMF8, CD96, CCRL2, PACC1, HRAS, CCL16, HNRNPA2B1, S100A12, SP140, QPCT, PCDH8, SRP9, IL4R, BANK1, FMNL1, LOXL2, IL1B, ARHGAP15, CXCL17, ST3GAL6, DUSP2, TLR8, C5AR1, PHF11, ADRA2C, RUNX2, PRF1, FCGR2B, CD48, CXCL8, C16orf54, EIPR1, SH2D1A, PTGDR, ALOX5, ZEB2, CD7, HTN3, PIK3R1, HMGB3, LAIR1, FCGR3A, CD44, TNFRSF1B, CD69, NMI, BACH1, GPR18, GALT, ACP5, PLXNB3, LAPTM5, HSPA1A, TLR4, STAT6, RPL37A, GZMM, MYBL2, C11orf24, PLPP1

Column: Table_1.xlsx-Table_S1-Unnamed_46
Caption: Click here for additional data file
Genes (58): IL4R, IL12B, PLXNC1, GZMK, DUSP2, CYTIP, PDGFRL, COL8A2, NEK2, MNDA, ISG15, MAP4K1, BACH2, CAMP, CXCR4, CCL17, GFPT2, TMEM154, LCN8, ADGRE3, PSMB9, SLFN13, CD40, SIRPG, ITGA6, KRAS, PRKCE, FCGR3B, IGFBP4, GPR18, LRRC15, CXCL2, LAIR1, HMMR, RNASE6, CD27, PTPN7, RTKN2, RPL38, LAPTM5, SLA, PIK3R2, CCL4, PML, DCK, IL9, NFE2, FCGR2B, HSPA1B, BTLA, TLR2, SLC7A7, HESX1, CSF2, STAP1, CAPN2, TMEM106A, MXD1

Column: Table_1.xlsx-Table_S1-Unnamed_47
Caption: Click here for additional data file
Genes (54): HSPA1L, BLK, RASGRP2, IRF8, BST2, GZMA, OLAH, CD1B, RALGPS2, LCP2, FOXP3, PER1, CMKLR1, KLRG1, STAG3, CD96, TXK, CCR5, QPCT, CD7, CYP27B1, TNFRSF1A, NUSAP1, LILRB4, RORA, CD300A, CCL18, PIK3R3, CEACAM5, PLXND1, PTPN7, PTGER2, KLHL6, GPR18, RPL39, GZMK, PSMB9, PRF1, MMP11, HCST, ALOX5AP, LCP1, TXLNA, PCLAF, ALKBH7, ACAP1, CXCL3, DNM1, TMCC3, NFE2, CASP1, ADAMDEC1, SOCS1, NRAS

Column: Table_1.xlsx-Table_S1-Unnamed_48
Caption: Click here for additional data file
Genes (55): ST14, RNF213, CCR10, MNDA, HSPA2, DPP7, MMP14, CD300A, PURB, ETS1, SIT1, CASP4, SAMHD1, CXCL5, CD22, CNTFR, GPC4, RAC1, PTGDR, PTAFR, RPL4, PFKFB3, IRF1, CCL19, LCP2, MSN, TM7SF3, PIK3CA, LST1, GTSE1, PYHIN1, CD33, SLAMF7, CYP27B1, SKAP1, ADGRE2, KIF11, ITGB2, TRAF3IP2, CD70, IL18R1, ALOX5, ARHGAP45, PIM2, AIM2, LIPA, CST7, BIRC3, FOS, NCR1, ZAP70, DOCK10, CD3G, HLA-E, SRGN

Column: Table_1.xlsx-Table_S1-Unnamed_49
Caption: Click here for additional data file
Genes (58): CPVL, ETV7, JUN, TLR2, TXK, CFHR3, PTGER2, HSPA4, ACAP1, KIF14, LY96, ROBO1, GPR65, DNASE1L3, MS4A6A, CD53, PXN, PIK3IP1, GINS2, CRHR1, ALOX5, TPM1, RUNX1, RNF144A, TPD52, GPR174, IRF8, RPL5, RSAD2, BCL2A1, ITGAX, TNFRSF10C, IL2RA, HVCN1, PVRIG, PRKCB, CELA1, PIK3CB, PTPRC, LILRB2, MAP4K1, ASGR2, CD40, PIK3AP1, CCL2, CTLA4, CCL4, MSC, SIT1, CXCL6, CD244, CD4, NOD2, IL15RA, SSU72, DPYSL2, PITX1, NCR3

Column: Table_1.xlsx-Table_S1-Unnamed_50
Caption: Click here for additional data file
Genes (55): HYLS1, SERP2, CRHR2, TNFRSF17, MAN2B1, PML, CCL20, HSPA5, IRAG2, FCER1G, BACE2, CARD11, LAIR2, RGS10, KIF15, IRF8, PLAT, CRTAM, TSPAN7, RUNX3, TLR1, GPR65, DUSP14, ROBO2, GPR18, IL10RA, PLK1, CAMK4, KIR2DL4, IL7R, VEGFC, DUSP22, SSPN, BCL2A1, TNFRSF13B, SAMSN1, CLEC4A, P2RY14, TLR2, CD5, PLEKHG3, CD7, DEFB106A, CXCL9, CD69, GPR171, MXRA5, NR4A3, ICOS, FLVCR2, PIK3CD, HLA-DRB1, IGSF6, RTP4, RPL6

Column: Table_1.xlsx-Table_S1-Unnamed_51
Caption: Click here for additional data file
Genes (54): PIK3CG, MFSD1, P2RY14, RHOC, CCL21, PSME1, GNG7, MAN1B1, CD247, RENBP, KIF18B, RPL7, SRGAP2, DGKA, CCN1, CCL5, NPIPB15, GFI1, HAUS1, NID2, NIBAN1, ROBO3, TIMP3, HSPA6, CD48, CCND2, CLEC4A, FLVCR2, C5AR1, RGS1, P2RY13, IL10RA, RIPOR2, MX2, DUT, COL8A1, DPEP2, INPP5D, LAIR2, PTGDS, GZMA, CRIM1, SAMD9, IL4R, PNLIPRP2, DNAJB1, CLEC2D, COPS3, MNDA, RETREG1, PENK, GIMAP4, BCL10, ERCC6L

Column: Table_1.xlsx-Table_S1-Unnamed_52
Caption: Click here for additional data file
Genes (53): KLRC4, RBMS1, WNT8B, PLA2G7, RALGPS2, GZMM, FCMR, PPBP, CLEC2D, CCL4, KIF20A, ZAP70, TYR, IL4R, CCND3, PTPRC, IL16, HLA-DQA1, SAMD9L, HSPA8, TMEM74B, PLOD2, TXK, CD22, EBNA1BP2, AHCYL2, BIRC3, ETV3, CRLF1, BPIFC, RPL7A, IL12RB1, DEFA1, CCL5, TBX21, CCR7, MNDA, CCL8, NCAPG2, MALT1, SPIB, FCRL3, RXFP3, SAMSN1, NKX3-2, TIAM1, CCL22, EGR2, CD68, NUP93, S100A8, APOBEC3G, AKT3

Column: Table_1.xlsx-Table_S1-Unnamed_53
Caption: Click here for additional data file
Genes (55): ZAP70, IL23A, IGFBP3, CD3G, SYK, CEP55, KIF2C, CD40, TNFSF8, IL18RAP, TRIB2, CD6, SAA4, CRLF2, MMP12, SHISA5, MMD, HSP90AA1, CHUK, EEF1E1, CCL23, PTPRCAP, ADGRE2, FCGR2B, PLCG2, HLA-DOB, CD5, THBD, CD1D, AKT1, FCRL5, RPL8, STAT1, APOL3, PIP, CD37, SNRPE, IDO1, CD3D, AQP9, ERLEC1, NTM, CCL13, GZMB, MS4A4A, NIPSNAP3B, IL10RA, DEFA3, PTGIR, NCR3, FASLG, RASGRP1, XCR1, SPI1, CD86

Column: Table_1.xlsx-Table_S1-Unnamed_54
Caption: Click here for additional data file
Genes (55): CCL24, MS4A3, IKZF1, PSG2, SLAMF8, SELL, SIRPG, IFITM1, FANCI, ZFP36L2, PLAU, RPL9, MS4A7, DEFA5, PLEKHF1, LCP2, CRLF3, EIF4EBP1, SIT1, IKBKB, CD1E, CD2, OSBPL3, TNFRSF17, MYB, CLEC2D, SIGLEC1, TGOLN2, HAVCR1, AKT2, FCER2, CHI3L2, MECOM, GASK1A, PRF1, CD37, RHOA, SP140, CCL2, ITGA6, HSP90AB1, KIF4A, POLD4, FCMR, CCL18, CD38, RALGPS2, PLAAT4, NSG1, NCR3, EOMES, IL7R, PSMB8, GPR65, BPIFB6

Column: Table_1.xlsx-Table_S1-Unnamed_55
Caption: Click here for additional data file
Genes (52): LEAP2, TGFB2, SALL4, IGSF6, CCL8, TSPAN33, IL12RB2, PBXIP1, TBX21, MAP4K1, PLA2G7, CCL19, CENPN, RAB43, KLRC3, ITGAL, SATB1, TGFBR1, IFIT5, LILRA2, CD8A, ICAM1, DEFB1, C3AR1, P2RX1, RPLP0, EPHB4, CD96, CD2, BACH2, MAD2L1, IKBKG, SELENBP1, GZMK, MSR1, RASGRP3, CCL25, CD28, PGGHG, GSK3B, LAT, SPOCK2, HJURP, SLC2A6, SNX2, CSF1R, SP110, VAT1, SIT1, EIF4G1, IL4R, CXCR6

Column: Table_1.xlsx-Table_S1-Unnamed_56
Caption: Click here for additional data file
Genes (54): CDK20, MMP1, CD27, NCR3, CD7, CYP27A1, SGIP1, TSPAN2, CLEC2D, CCL26, TES, INPP5D, GZMK, SLAMF1, QPCT, PSG2, C11orf24, CSF2RA, CD3D, CLEC7A, SKAP1, PLCG1, NFKB1, MXD1, PTPRC, CXCL11, MMP25, MCM10, CD6, HK3, SPOCK2, SELL, PASK, EPHX1, RUNX3, PARP1, IFNA1, MYO1F, SNX10, TBX21, CXCR3, PXN, DEFB103A, ADGRE2, CD180, THBS1, RPLP2, ITGB2, SFTPD, HLA-DRA, STAT1, ITK, GPR183, EMP2

Column: Table_1.xlsx-Table_S1-Unnamed_57
Caption: Click here for additional data file
Genes (53): PLCG2, APOL3, CXCL9, SH3KBP1, CD40, MCM2, PEA15, DEFB104A, SMC6, HLA-DPB1, CD96, LCN9, CD22, SELL, KLHL6, CSF2RB, ICOS, CD3E, IFNA2, STAT2, CXCL10, GGH, SPSB1, NCKAP1L, DEPDC1, CCL27, ENO1, DHRS11, TLR2, GPR183, SIT1, GPR65, FCGR3A, HK3, ICAM1, BCL11B, NPIPB15, IL18R1, TEC, BTN3A2, RNASE6, KLRG1, HSD17B11, LILRB2, CST7, PTGER2, PAK1, RELA, AIF1, GLIPR1, NOD2, RPS10, CD38

Column: Table_1.xlsx-Table_S1-Unnamed_58
Caption: Click here for additional data file
Genes (49): NFKBIA, SMAD3, CCL28, EGR2, HCLS1, SMOX, IFNA4, MTA1, ADGRG3, CD3G, IFITM1, RASGRP2, CD72, TAP1, SH3BP2, PFKP, HLA-DPA1, NPL, PTPRCAP, PRKCQ, LAMP3, CNR2, CD4, RGS1, SULF1, CTLA4, CSF3R, SAMSN1, IL33R, CR2, TEC, UGT2B17, KLRB1, MCM4, KLRD1, AMPD3, EPHB1, FIRRM, PVRIG, HUNK, CCR5, CD69, ATP8B4, RPS11, BPIFB2, GMFG, MSC, PLA2G7, SLAMF1

Column: Table_1.xlsx-Table_S1-Unnamed_59
Caption: Click here for additional data file
Genes (51): FARSA, TCN1, LCP1, CD72, IFNGR2, IL1B, SECTM1, PTPN6, MYO1F, NCF2, ADAM28, NR1H3, SLC7A7, IRF8, TBX21, HPSE, PASK, PIK3CA, ZIC2, EDN1, CENPN, CX3CR1, CCL4L1, PRKCI, TRAFD1, SYDE1, FLT3LG, MNDA, TRIB2, CST7, RPS13, HLA-DOA, TNFRSF1B, IL6, ADAMDEC1, LYAR, HLA-DOB, CD247, IGH, RTP4, NFKBIB, IFNA5, PBXIP1, CCL3, EGR2, THBS2, PTGIR, MCM6, COL5A3, PTGDS, F10

Column: Table_1.xlsx-Table_S1-Unnamed_60
Caption: Click here for additional data file
Genes (52): CCL1, FRMD4A, PTGER2, SKAP1, CST7, NPL, CTSS, TRIM21, TC2N, EIF2AK1, CXCR3, TSPAN31, PBXIP1, LILRB3, TMSB4X, CD6, NFKBIE, ARHGAP15, PBK, THBS2, F3, ALPL, PIK3CB, CLEC7A, PLA2G7, PRKCA, HLA-DMB, SLC35B3, CRTAM, LY86, IL1B, SLC2A5, GPR18, BAG1, APOBEC3G, LYN, SH2D1A, APOBEC3A, IGL, CCL18, IFNA6, CISH, MMP17, MSC, MELK, CCL3L1, TFPI2, LAT, CCR2, RGS1, EDN2, RPS14

Column: Table_1.xlsx-Table_S1-Unnamed_61
Caption: Click here for additional data file
Genes (46): RPS15, HLA-DMA, MAP4K1, CD1B, CXCR4, PIK3CD, SOCS1, IL4R, IFNA7, FABP3, TBXAS1, FCGR2B, TRIM22, SLC2A1, CENPW, PGLYRP1, IL21, EDN3, TLR8, TFEC, CD59, UBASH3A, PLXDC1, PRSS1, GPR65, FCGRT, NR4A3, CD7, SRSF2, CEACAM3, ADGRE2, SAMSN1, KLRK1, PLEKHO2, TNFRSF4, CD28, MKI67, MPP1, THY1, PIK3IP1, HDC, TAP1, TRAF3IP3, KIF15, PCCA, CORO1A

Column: Table_1.xlsx-Table_S1-Unnamed_62
Caption: Click here for additional data file
Genes (49): FGF10, CFP, NLRC3, SPARCL1, IFNA8, ICOS, ANXA4, SEM1, MOCOS, ZC3HAV1, PTGER2, MAP4K1, CCL3L3, KYNU, CD5, CD8A, CXCR5, BIN2, RPS15A, CLEC2D, RASGRP3, KLRG1, TBC1D12, CIAPIN1, WARS1, NTRK1, PRKCI, CCR5, DVL3, TCL1A, PKM, DHX58, IL4R, CD96, FADS1, CST7, PIK3CG, HCLS1, SPOCK2, TMEM158, TUBA4A, SH2D1A, IRAG2, SCPEP1, TRIM5, IGSF6, SLA, MND1, SLC25A27

Column: Table_1.xlsx-Table_S1-Unnamed_63
Caption: Click here for additional data file
Genes (50): IRAG2, CCL8, SLC22A3, MTFR2, CD1C, CD3G, SLC7A7, SYK, ACTR3B, GPR18, IFNA10, TRAT1, CLEC2D, VNN2, PLA2G7, LY9, PLCG2, CD8B, SAV1, SH2D1A, SIT1, TMSB15A, BIRC3, ANAPC16, PIK3R5, CD37, BIN2, SYNDIG1, PARVG, RAP1GAP2, PIM1, SNX10, RHOB, RUBCNL, CXCR6, CHST15, KLRG1, FGL2, CD40LG, TP63, UBE2L6, TRA2B, CCL4, HAVCR2, SKP1, RPS16, CD8A, FGF2, FADS2, SLAMF8

Column: Table_1.xlsx-Table_S1-Unnamed_64
Caption: Click here for additional data file
Genes (47): PIK3R5, SPC25, USP18, CD1A, ZBED2, ACKR3, PER2, GPR65, COL6A3, BIRC3, CCL20, TNFSF4, PTGIR, RNASE6, UMPS, CD7, NCKAP1L, CHST15, PIK3IP1, IFNA13, S100B, CCL4L1, KIR3DL2, SKAP2, LIME1, FCGRT, PIK3R1, CRTAM, ITK, SDCBP, CD14, RPS17, SWAP70, NCAPG, SLC15A3, TNFRSF4, CDA, MYBL2, PSTPIP1, HTN3, PRKCH, BST2, PRKCB, CD28, TRAT1, GREM2, LST1

Column: Table_1.xlsx-Table_S1-Unnamed_65
Caption: Click here for additional data file
Genes (49): UCN2, CD86, ZAP70, RYR1, SPAG9, SORL1, AQP9, S100A13, STXBP3, APOC1, PASK, XAF1, PIK3R2, CD300A, PSTPIP1, NCOR2, VNN1, IFITM1, NPL, DAPK2, IFNA14, LAG3, CLEC7A, PIK3IP1, MRTO4, BST1, GAB3, NOTCH2, PIK3R1, KIR2DS4, CD2, HCLS1, FDPS, NCAPG2, CYSLTR1, CD6, CCL4L2, GNLY, PRR5L, CD19, CXCL8, SLC31A2, DLX4, RAD21, APOBEC3G, SIDT2, RPS18, AIF1, CD72

Column: Table_1.xlsx-Table_S1-Unnamed_66
Caption: Click here for additional data file
Genes (46): PTPRCAP, CCL5, SLCO2B1, CIITA, PIK3R2, NUDT15, SPIB, IFNA16, CXCL14, BSG, IL18R1, THUMPD2, LTC4S, ZBTB10, DHRS7, APOL3, CD3D, CD1E, S100A6, CD3E, FLNC, FYB1, TLR8, ZNFX1, NDC80, LECT2, VCAN, SELL, STX7, CYSLTR2, RPS19, RUNX3, LY9, SHMT2, PDE9A, NPL, ZC3HAV1, KLRB1, LST1, MS4A1, CD86, PIK3R3, CD3G, RFC3, CD52, CCND2

Column: Table_1.xlsx-Table_S1-Unnamed_67
Caption: Click here for additional data file
Genes (44): RASGRP2, LEF1, NEK2, DDAH2, DEFB119, FYN, CD22, FBXO30, TRIB2, RFC4, NCKAP1L, PDE4D, IL7R, APOBEC3G, SH3BP5, SAMSN1, CPA3, AZU1, IFNA17, CASP1, FYCO1, CCN4, FTL, TNFRSF4, ACKR1, PF4, PMEPA1, VNN2, PGM2, RPS2, SNX10, MS4A6A, CD247, TMCC2, STX2, PVRIG, PIK3R3, PIK3IP1, CD5, CCL7, MMP11, LAG3, SIRPG, FMNL1

Column: Table_1.xlsx-Table_S1-Unnamed_68
Caption: Click here for additional data file
Genes (42): PTGIR, SELPLG, SHC2, IFNA21, GABARAPL1, CR1, THEMIS2, CCL8, RASSF5, TPSAB1, IL4R, RPS20, STK4, LILRA4, S100A12, FGL2, PCYT2, DBNDD1, PIK3CA, DEFB107A, NUF2, CCND2, CD7, PWWP3B, EDNRA, COL1A2, SIGLEC10, P2RY14, SETBP1, ZNF469, PF4V1, TNFSF15, SPI1, CD3G, CD38, DHX58, GPR171, SIT1, CD27, RRM2, CD48, HAPSTR1

Column: Table_1.xlsx-Table_S1-Unnamed_69
Caption: Click here for additional data file
Genes (43): STK38L, SEMA4B, CCND2, SIRPG, TBXAS1, SHC4, CD320, LAIR2, IL32, PLEKHG3, DEFB105A, ZYX, RPS21, PIK3CB, ITPR1, COL23A1, CD33, LYZ, GABBR1, CLIC2, CD1A, EDNRB, NUSAP1, CPQ, PRKN, CD28, IFNG, RCSD1, SEC31B, RSAD2, PCSK5, CLEC4M, LIME1, SNRPB, EBI3, PLAU, AIM2, ATP8B4, NCAPG, BCL7A, CD8A, CD40LG, FGD2

Column: Table_1.xlsx-Table_S1-Unnamed_70
Caption: Click here for additional data file
Genes (43): CLEC2D, PRR5L, MNAT1, CD40LG, FLT3LG, PPBP, FERMT3, RPS23, GPNMB, EGFR, SHC3, CD3G, IFI27, RGS18, OIP5, SEL1L3, RND3, PIK3CD, BIRC3, PGLYRP1, STIL, RCSD1, KIR2DL1, GATM, PAG1, ACAP1, CYTIP, ST3GAL6, ETS1, CD8B, ACHE, CD80, STEAP4, KLRC3, CTSW, NPM2, SERPIND1, CD19, CD52, ANKRD55, TLR8, APOL3, IGH

Column: Table_1.xlsx-Table_S1-Unnamed_71
Caption: Click here for additional data file
Genes (41): GAB3, CD86, ANKRD55, CD3E, FCER1G, MS4A1, TMEM140, HOXB13, PARPBP, SRGN, RHOH, OPTN, LTB, CCR2, PIK3CG, SH2D1A, SKP2, SELL, IGSF6, SLAMF1, CLEC4A, CCL18, NCF2, THBS1, KIR2DL2, CD70, RPS25, SHC1, FFAR2, GGH, FRMD8, DEFB129, SCRN1, PYGL, HLA-DOA, CAMP, ITK, NUP35, CD19, SULT1C2, ENG

Column: Table_1.xlsx-Table_S1-Unnamed_72
Caption: Click here for additional data file
Genes (40): GLS, AKT3, BBS12, ICAM3, SASH3, CD27, EPOR, CLEC7A, TNFAIP2, CD40LG, RPS27A, IFT25, KIR2DL3, FNBP1, CD86, DISC1, PROK2, HLA-F, CCR3, SQOR, SLAMF1, CD33, PBK, LY86, MED13L, LILRB2, OLAH, SIK1, DPP4, SAV1, DEFB127, CD3D, CDKN2A, LY9, GRB2, RHOG, SOX11, FAM78A, PPP6R1, ADA2

Column: Table_1.xlsx-Table_S1-Unnamed_73
Caption: Click here for additional data file
Genes (36): CD37, SLC15A3, STAT4, CD38, PCNA, TIGIT, VAV1, EVI2B, SAMD9, RNASE2, GNG11, KIR2DL4, GZMM, SOS1, AKT1, HLA-B, ZNF207, SULF1, IL18, ESR1, SQLE, SLC45A4, CD8A, CCL14, SH2D1A, S100P, CER1, RPS28, AIM2, ICAM1, TNFRSF1B, DUSP2, NSG1, APOL3, SPTLC2, C1orf54

Column: Table_1.xlsx-Table_S1-Unnamed_74
Caption: Click here for additional data file
Genes (35): LEF1, CGA, SPRR1B, LAMA4, DLEU7, SAA1, PLK4, MMP25, NR4A2, CD27, C9orf40, MAN1C1, SOS2, AURKA, SYT17, HLA-E, CREB5, B2M, KIR2DS1, CD37, ID3, CD3G, EVI2A, DICER1, TNFSF13B, SIRPG, GLRX, RPS29, TNIP3, ESR2, S100A7, GPLD1, CD38, AKT2, RUBCNL

Column: Table_1.xlsx-Table_S1-Unnamed_75
Caption: Click here for additional data file
Genes (34): TRPV2, ITM2A, SP140, DVL1, CYTIP, ENTPD1, POLE2, METRNL, C1orf54, ACP5, CD160, KIR2DS3, SAA2, ESRRA, HRAS, REPS2, XK, RPS3, CD247, DEFB104A, IPO4, CD244, ABI3BP, MAP3K8, DOCK2, TAF2, RRAS2, EVI5L, NPTXR, GZMB, SPRED1, SLA, EGR2, GSN

Column: Table_1.xlsx-Table_S1-Unnamed_76
Caption: Click here for additional data file
Genes (35): CD69, CD40, CYTH4, EGFL6, CD2, RPS3A, RETREG1, HESX1, CGB1, FCGR2B, P2RX5, SBDS, SP140, KRAS, ESRRB, NPDC1, MAP7D1, RFX5, KIR2DS4, RNF141, SPINT2, TARS1, FCER1G, STX3, SEMA4D, TYMP, TUBB6, FARSB, H2AZ1, MMP25, TRIB2, PAK2, DEFB126, POLQ, MAP3K14

Column: Table_1.xlsx-Table_S1-Unnamed_77
Caption: Click here for additional data file
Genes (35): TIPARP, CCR2, LCP2, ITGB2, SEMA3A, ESRRG, TCF7, AIF1, HAS2, RPS5, DEFB106B, NOL4L, NRAS, CYBB, LAIR2, CD79A, TYROBP, DDR1, PDCD1, RASGRP2, ACP5, PSMB3, FLVCR2, CD47, RNASE6, SP140, PTTG1, ADGRE5, EIF4G1, CGB2, KIR2DS5, TARP, BUB1B, BTN3A2, TRAF3

Column: Table_1.xlsx-Table_S1-Unnamed_78
Caption: Click here for additional data file
Genes (35): APOBEC3G, CGB5, TK1, RGS22, BTN3A3, HK3, FYB1, TBC1D10C, RPS6, DEFA1, CTLA4, HDAC5, LY86, FGFR1, KIR3DL1, ARAF, P2RY14, CCL5, COL6A1, PLEKHF1, TOMM40, RIPK2, TASL, NELL2, SEMA3B, CD48, SLCO5A1, COL14A1, RACGAP1, DEFB104B, VSIG4, SKA1, SOS2, ACAP1, RAB8A

Column: Table_1.xlsx-Table_S1-Unnamed_79
Caption: Click here for additional data file
Genes (31): DEFB107B, DYSF, CASP1, SEMA3C, FGD1, HECA, CXCR6, CGB7, RIPOR2, RPS7, DCANP1, MFSD11, GZMM, FGFR2, IL18, LAIR1, CHD7, ADGRE1, PKM, CTSS, SORL1, RASGRP3, TMPO, CD53, NBPF14, BRAF, PTPN6, TNFRSF9, KIR3DL2, RAD51, RHOH
